Gene lists read by software from the paper's tables and supplementary files (Rummagene). Names were converted to human gene symbols, whatever the organism studied; row order is not kept.

Genes (7): AQP3, COL1A1, HAS1, HAS2, MMP3, MMP9, TIMP1
Column: ijms-26-05725.nxml-Table_2-Primer_Name

Paper: PMC12193470
